Paper: PMC3228908
Source: Rummagene, which extracts columns of genes from supplementary tables. Genes are given as human symbols even where the study used another organism, and not in the table's order.

Column: 1471-2164-12-518-S2.PDF-0-Symbol
Caption: in Methods, Table 1, Additional file 1, Figures S1 - S6, and Additional file **2**  Additional file 2Supplementary tables S1 - S6. Detailed information concerning our candidate neuropsychiatric disorder genes, PCR and sequencing primers, experimental error and measured AEI ratios. Table S1 - Neuropsychiatric disorder candidate genes. Table S2 - PCR primer sequences. Table S3 - Index sequences. Table S4 - Estimation of Experimental Error. Table S5 - Data for AEI ratio measurements (Illumina Assay-2) Table S6 - SNPs within PCR primer binding sites  Click here for file
Genes (29): CLU, CNTNAP2, CALHM1, APH1A, DLG4, CH25H, ARRB2, APBA2, AGER, ESS2, DRD1, CNR1, DRD2, DGCR8, GABRB3, COMT, ADAM17, GAB2, ARVCF, BDNF, CYFIP1, DRD3, BACE1, ERBB4, DBH, BACE2, CYP2D6, DISC1, GABRG3

Column: 1471-2164-12-518-S2.PDF-1-GAL
Genes (35): HTR2A, PDYN, SLC6A3, HTR3B, RAI1, MYT1L, PICALM, NTAN1, MAPT, GRIA2, SLC1A2, GRM3, LRRK2, PSEN1, SLC6A2, PRRG4, GRN, MCHR1, PRODH, NPY, OPRK1, OPRD1, PSEN2, GRIN2B, NGFR, NTRK2, GRIN2A, GNB1L, NDE1, HTR1B, OPRM1, GSK3B, RGS4, LRP1, NRXN1

Column: 1471-2164-12-518-S2.PDF-2-SORCS1
Genes (5): TNK1, TNFRSF21, SORL1, ZNF804A, TBX1

Column: 1471-2164-12-518-S2.PDF-3-Gene
Genes (17): COMT, ARRB2, CYFIP1, BACE2, CNR1, AGER, DBH, CH25H, BDNF, BACE1, APH1A, CNTNAP2, ADAM17, CALHM1, APBA2, CLU, ARVCF

Column: 1471-2164-12-518-S2.PDF-4-DGCR14
Genes (27): MAPT, DRD2, GAB2, GNB1L, GABRG3, MYT1L, LRRK2, GRIN2A, GRIA2, DGCR8, HTR2A, GSK3B, HTR3B, MCHR1, LRP1, DISC1, GAL, GRN, DRD1, DLG4, GRIN2B, FOSB, DRD3, GRM3, ERBB4, GABRB3, HTR1B

Column: 1471-2164-12-518-S2.PDF-5-NDE1
Genes (22): PICALM, SORCS1, OPRK1, OPRD1, NTRK2, SORL1, SLC1A2, PRRG4, RNASE13, TBX1, OPRM1, NRXN1, SLC6A3, PDYN, NPY, PSEN1, SLC6A2, RGS4, PSEN2, PRODH, NGFR, PENK

Column: 1471-2164-12-518-S2.PDF-9-Gene_symbol
Genes (6): AGER, ADAM17, ARRB2, APBA2, BACE1, ARVCF

Column: 1471-2164-12-518-S2.PDF-10-BDNF
Genes (24): GAB2, DBH, CLU, CYP2D6, GNB1L, GABRG3, COMT, GABRB3, GAL, DLG4, ESS2, CNTNAP2, CYFIP1, DGCR8, ERBB4, CNR1, DRD2, DRD1, DRD3, DISC1, GRIA2, CALHM1, CH25H, GRIN2A

Column: 1471-2164-12-518-S2.PDF-11-GRM3
Genes (23): NGFR, LRP1, MCHR1, MAPT, NRXN1, HTR3B, NPY, LRRK2, OPRD1, PDYN, OPRM1, HTR1B, NDE1, PRODH, GRN, NTRK2, PICALM, GSK3B, OPRK1, HTR2A, MYT1L, PSEN1, PRRG4

Column: 1471-2164-12-518-S2.PDF-12-RAI1
Genes (9): SLC6A3, ZNF804A, SORCS1, TNK1, SLC1A2, SORL1, TBX1, TNFRSF21, RGS4

Column: 1471-2164-12-518-S2.PDF-13-Gene
Genes (8): PICALM, AGER, HTR3B, GRN, GRIN2B, BDNF, TBX1, HTR2A
